Gene lists read by software from the paper's tables and supplementary files (Rummagene). Names were converted to human gene symbols, whatever the organism studied; row order is not kept.

Genes (29): ABCB6 DEFA3 TK2 LCK VASN ADIPOQ APOC2 LYPLA1 WASHC5 HPX CXorf38 CLEC3B PPP1R2 PPP1R2B C2 TTR PPFIA3 APOC4 COLEC11 APOC3 CD5L PKHD1L1 CHN1 APOL1 F9 CES1 DKC1 DEFA1 BLOC1S4
Column: db250354_supp.pdf-8-Protein

Genes (13): APOC4 CXorf38 WASHC5 APOC3 CD5L CES1 CLEC3B COLEC11 APOC2 ADIPOQ APOL1 F9 CHN1
Column: db250354_supp.pdf-11-Mediator

Genes (5): COLEC11 ADIPOQ CLEC3B CXorf38 TTR
Column: db250354_supp.pdf-14-Independent

Genes (10): COLEC11 APOL1 APOC3 APOC4 WASHC5 F9 CES1 CXorf38 APOC2 ADIPOQ
Column: db250354_supp.pdf-15-Unnamed_0

Genes (10): CLEC3B CES1 COLEC11 APOC2 APOC4 WASHC5 CHN1 F9 ADIPOQ APOC3
Column: db250354_supp.pdf-16-COLEC11

Genes (10): APOC3 APOC2 F9 APOC4 CLEC3B COLEC11 WASHC5 ADIPOQ CES1 APOL1
Column: db250354_supp.pdf-17-CES1

Genes (9): F9 CLEC3B APOC2 ADIPOQ APOC4 CD5L APOC3 WASHC5 COLEC11
Column: db250354_supp.pdf-18-CLEC3B

Paper: PMC12645165
